Paper: PMC11574242 (part 5 of 5)
Gene lists read by software from the paper's tables and supplementary files (Rummagene). Names were converted to human gene symbols, whatever the organism studied; row order is not kept.

Column: 41598_2024_70455_MOESM5_ESM.xlsx-dn_CRC_vs_HC-Unnamed_33
Genes (2259): TBC1D2, IRF2BPL, CCNYL1, AZIN1, ERC2, FMN1, JKAMP, MAN2A1, PLEKHG3, MCIDAS, PLEKHH1, NAP1L5, PENK, SLIRP, KCTD9, RBIS, CHD1, UPK3B, GPHN, AP2B1, LAT2, INSM2, CACNA1A, TIGD2, SIAH3, NDUFAF6, RXFP1, OTUB2, TTC9, USP38, C14orf132, STK31, STK3, DHRS7, LARS2, PSPC1, EXT1, MAN1C1, ITPK1, TTLL6, BACE1, CD2AP, PRKAR1B, CECR2, FSBP, SUN1, TMOD3, POP1, ZER1, TTLL11, PTPRK, ESR2, DNAH9, FMNL3, BDKRB1, DDX1, TLCD4-RWDD3, SARAF, PSD3, CFAP92, DTNB, TBC1D15, ERBB4, CCNE2, EMID1, PRKN, NUMB, HSD17B12, SORBS3, FBXO34, KLHL8, SIRT1, IMPA1, GUCY1A1, DPP4, PPP1R16A, SPAG9, STC1, SMARCA1, MTHFD1, FBLN5, SNRPC, UCP1, VPS52, CAPRIN1, CIPC, FUT8, ZNF704, MTDH, TMEM51, C18orf63, SERPINA1, ROR1, PKD2, BCL7B, SUGCT, SNX8, CIBAR1, LSM7, ARMC1, GNPNAT1, BLTP3A, USP48, ZNF318, CASP6, KCNU1, TLCD4, INTS12, HOOK3, ETNPPL, RALYL, RNF19A, BTBD7, CTNNA3, SLC20A2, NARF, VPS37D, NDST4, ZNF335, SAV1, TCF20, ZMYM1, SIX1, NRG2, PIKFYVE, IRAG2, IFI27, UBE2V2, TACR3, GLYAT, IQGAP2, CUX2, WAPL, PTPN14, CPT1A, CINP, HMOX1, CLXN, CDKN3, R3HDML, CDC50B, KIAA1671, MGAT2, ROR2, PDGFC, GALNTL5, OTX2, DRD3, PTPN21, SETD7, EGR3, CEP20, CACNG3, FAM177A1, NKX3-1, CEP76, EBNA1BP2, PSMA3, ZBTB20, EEF2K, NPNT, APBA1, BBS7, HSPA4L, OPCML, WDPCP, BACE2, TBL2, AP5M1, LRIT3, ABCE1, DOCK1, TAPT1, KIF9, AKAP5, RAPGEF6, CDK12, LRRC59, TMEM50A, KIF1B, SYNDIG1, CNOT10, CYB5R3, NFIB, TARM1, KCNS2, RAD54B, ZNF395, UBE2D3, RMDN1, MYPN, HEATR5B, DACT1, PODXL, LAMC2, RFX2, LHFPL3, SOX17, HIF1A, GSTCD, CDH17, AREL1, TMEM150C, ZNF284, PRELID2, C14orf39, TET2, NPAS1, TRIM48, NUP210, MED16, PPP1R36, MYBPC1, PRDM14, ZNF155, C8orf88, FHDC1, DCHS2, NTN4, PDZRN4, PTPRT, NR4A3, GLYR1, RAB40B, MYO7B, GDE1, C11orf65, TNFRSF9, GLRB, MACROD2, GIGYF2, JUP, AMFR, NEK9, HNF4G, MIPOL1, VPS13B, CREB3L1, TIMM9, NRG3, ROBO2, TANGO6, LNX1, TNPO3, RNF111, AHCYL2, CLTCL1, CCDC170, STRC, GRK4, FZD3, ST18, TMED10, MBIP, EDNRA, VPS13D, WARS1, YTHDF3, DDHD2, ARIH2, NSMAF, SBDS, PRKCA, CLU, CHCHD7, R3HCC1, CDH18, CHD8, TCF12, RAB11FIP1, LARP7, SHQ1, PPM1D, ESRRB, UQCRB, DPYD, TRHDE, CNOT1, PLAUR, ADAMDEC1, OSR2, TSG101, ENTPD5, PITPNC1, PNMA2, NUDT6, AK4, E2F5, METTL14, ARMH3, HIPK2, MEIOC, FAM168A, SIRT2, FAM222B, EEA1, ADGRA2, MED13, MAB21L2, SLC10A6, TNIP3, IFI27L1, ABLIM2, BLOC1S5, TRIM37, CCDC198, INTU, OXSR1, MAP3K2, SLC25A47, MDGA2, XG, NDUFB1, C21orf58, XIRP2, ANKRD54, PEX2, COQ6, ST13, NUDC, MBTD1, GSTZ1, CA13, FHIT, KLC1, ARHGAP12, DAPP1, CDH23, VCPIP1, SH2B1, SYTL3, CUX1, LAMTOR3, FAT4, APPBP2, CGRRF1, NAT1, CLEC17A, PAPLN, EMCN, UEVLD, ATP8B1, GPNMB, NDE1, URGCP, SLK, ERBB3, OCIAD1, ADAMTS6, CDHR3, RORB, LGALS3, KLF10, CNMD, ARHGEF11, EPS8L2, DLGAP1, MGARP, SLC44A2, CLEC14A, CPNE7, LYPLA1, TMPRSS15, ENTREP2, ME1, VIT, HOMER2, NLRC4, GPX2, SYN3, DDX42, DPY19L3, NDRG1, IDO1, SYNE1, KCNH5, GRID1, DDX24, PALS1, EIF2B2, KAT6A, GNE, SIX4, SELENON, DZIP3, PDP1, SEL1L, INSR, SKAP2, NRXN1, PLEKHA7, NUP188, RABGAP1L, TBC1D32, STOX2, HTRA4, GDF6, CACNB2, HDAC5, CNTN4, HHIP, YEATS2, TRPA1, SLC9B1, PRKRIP1, FUNDC2, PLA2G1B, ST6GALNAC5, ANKRD65, TC2N, PAPSS1, WWP2, MTTP, SMIM43, NUGGC, SIPA1L3, RAB2A, DGKB, TYW1, PRSS48, SYT2, FGB, CHMP4C, PCLO, PPP3CA, SVOP, PPP2R5C, BACH1, GSAP, SCARA5, PCDH7, CORO7-PAM16, PBK, DNAJC5B, LRR1, GLRA2, SLC6A16, EXD2, FREM3, CCDC171, NKX2-8, RNF122, TUT7, ABTB2, GUCY2C, TXNDC5, PLEKHM2, TMX1, PCDH9, SLC30A10, DDX60, SMAD1, ANK1, IARS2, AHI1, HEATR4, NPY2R, F13A1, ANGEL1, SEPTIN9, GALNT12, LPP, ANKRD46, HELQ, NKX2-6, UTS2, PPP2R5E, CCDC91, GDAP1, NOD1, PRKD2, MYOZ2, LAMA3, VDAC3, SCTR, ZNF420, PSMD7, NUDCD1, GRIP1, FSIP1, CLMB, NOMO3, PLEKHA2, SYT16, ZNF224, SRPK1, DNAAF4, DNAI2, B4GALT6, ZNF529, POMT2, SEC14L5, COL14A1, ERCC2, ERICH2, FAM163A, KLHDC1, LRBA, NEDD9, SUSD6, FBXO17, ZFHX4, PDPN, CHGA, PARL, SPARCL1, ETV1, ISM2, SPMAP2L, IL1RAPL1, SLC38A6, PLAAT1, SMARCAD1, NGB, FGA, INIP, MOK, CHD9, FKBP6, SNTB2, PCSK5, C16orf95, EYA1, NR1I2, ADAMTS16, MIA3, MFSD8, UGGT1, EP300, C10orf90, GRID2, WWC1, PYGL, TECR, LSR, BAZ1A, CCDC25, FGD6, NIPAL2, C4orf36, STAR, FRY, MLXIPL, BMP4, FAM110B, RAB33B, ITGB7, FHIP2B, CLDN4, TMEM184C, TNFRSF10A, PLSCR2, ALPK1, DNAJB14, RPS3A, OR4N2, ZFHX3, ADH1B, CANX, IQCJ-SCHIP1, FXR2, NUP155, NRXN3, CALB1, RDH10, TTC7B, SMAP2, ABTB1, NAA15, JAK1, CPM, SPCS1, ATL1, BCKDHB, WNK3, ZNF706, RNF149, CHURC1-FNTB, FNTA, STRN3, ADRB3, MCMDC2, NKAIN2, WRN, PLEKHB2, DDIT4L, VASH1, GTF2E2, LRRC74A, ASAP2, ASB2, NGEF, MMRN1, FKBP3, DENND1B, SHOC1, RBSN, PRKX, PANK1, HCRTR1, PPP4R3A, RBM12B, CTSO, MSL2, PBRM1, KLF8, LPL, ADCK1, DAW1, RAD54L2, ENKUR, GUCY1B1, CYP20A1, PDZD9, TJP1, PMP2, KIF26B, NPAS3, CLVS1, PPP3CC, COL25A1, TRPM3, LSM1, MANBA, MAP9, CASQ2, ZNF7, PTPRD, STPG2, PRKCE, BUB1B, TTC21B, RAP1GDS1, FGF2, MOS, AFG2A, PGRMC2, SRGN, RPH3A, TPD52, VRTN, C4orf51, CADM2, TMEM260, TENM3, AFG1L, NTM, MAPK1IP1L, SERPINA11, BRK1, TRIM38, AMN, THADA, ABCC4, SIX6, SNCA, NLRP3, VIRMA, HDAC9, HERC5, RGS22, CDC42BPB, ADAP1, EYA2, TSHZ2, NECAB1, SLCO5A1, GRM1, PCNX4, VPS26A, CRH, FRS3, RGS20, GFPT1, RNF125, PAM16, BMPR1B, INPP4B, COPZ2, RSPH3, PNOC, CRISPLD1, TDO2, CA1, GAD2, ZC2HC1A, SYNPO2, ZFYVE26, MRPS18C, PRKAG2, ABL1, ZCCHC2, ICA1L, ERO1A, ZNF212, EAPP, HS6ST2, FCHO2, RSU1, ZNF454, DCDC1, ATF7IP2, TMEM70, NECAP1, MTERF3, ESCO2, ADIPOQ, SFRP1, CARD14, SLC10A7, RABGEF1, NAF1, TNFRSF10C, BBOF1, ERICH5, MMD2, CEP135, NINL, STMN2, MARK3, FDFT1, SIPA1L1, PHYHIP, IFI27L2, ARSF, QRFPR, SPTLC2, ZNF217, TMED8, SLC35F1, XPO5, SLC25A37, NAV3, ADH6, CA8, GAPVD1, MAP3K9, PIP4P2, IFFO1, SLC8A3, PIGY, ATXN2, BICD1, PRORP, SLC39A10, EPHA3, ABCG1, TMEM131L, FLVCR2, PNLIP, IKBKB, CDH13, OSGEP, GAB1, DNAAF10, KLHL18, ANK2, SLC16A7, PIEZO1, ASH2L, RNF220, TIAM2, STIL, CYP7A1, ASIC2, ATOH1, ABCC9, SYT6, MALT1, AFF1, ELP3, CLTA, KLHL15, ATPAF2, MCUB, ATXN3, WDR89, TSPYL5, HAUS1, MAGT1, HERC6, KIAA1328, SIGLECL1, CFI, HGF, DNAH8, ADGRG6, DEUP1, TM2D2, CTNNA1, MARF1, ACYP1, TRMT10A, ZNF626, SEC24D, SLC7A11, DCTN6, CARD19, SORBS1, TSHR, RPS29, PLAC1, DHTKD1, PTDSS1, HSPA2, COX19, MLH3, IL1RAPL2, CDHR2, IGF1R, ATG14, GLIS2, MBOAT4, ADAM2, FABP4, PIK3R4, VCPKMT, MYO10, SYT3, DNAJC16, TRIQK, PSMD11, H2AZ1, SPIRE1, ARFIP1, STAU2, PIBF1, NPLOC4, TCF25, PTGDR, MEGF8, SCP2, LARP1B, GTF3C2, PLTP, CDK14, FAM186A, NBN, CYP2U1, XKR9, ALKBH1, TOMM20L, COL15A1, NOXRED1, ADH1A, GFI1B, KLHL23, ELOVL6, TRAFD1, SYMPK, SSTR1, SMARCA4, NISCH, PSMA6, ST3GAL3, WWP1, DNM2, CBL, KLHDC2, RIPK2, CRY2, PTH2R, ADAM9, ITGBL1, DCAF4, NKX6-3, MRPL22, TLR2, HEY1, NFKB1, TTC8, RGS17, SLC28A1, TRAM1L1, NXPE1, RBM25, LYLDT1, SDCBP, CEBPD, RAD51C, APBB1IP, USP31, TMEM154, ARF6, PARN, IL15, SCAPER, DSPP, HUS1, RSRP1, NPM2, SYNE3, ITK, TGFB2, ATP6V0A4, NSD3, XKR4, SIL1, HADH, AGBL1, ARID4B, NEK1, TXNDC16, SASH1, SOD2, MAX, MPZL1, SNRK, LRRC4C, PCDH18, PLOD1, SNAPC1, RC3H2, ADGRG7, TMEM38A, PRKAR2A, COL11A1, LITAF, DNAAF2, ZFYVE28, ESRRG, XPO7, LGMN, B3GAT1, MMS22L, UBR5, SEC24A, CCDC38, DMP1, CCDC81, SCAI, RABEP2, GALNTL6, MGST2, VWA3B, CNST, ANKRD50, NDST3, SWT1, CPAMD8, SPO11, SLC39A11, GNRH1, JMJD1C, GGH, DENND2C, DEGS1, CMTM4, MMAA, LHFPL4, ZW10, ZNF490, MYO9A, IBSP, ATXN1, FNTB, AIPL1, GALNT16, MIDEAS, MAP3K13, LRRC10, TRIM9, TIGD4, RBAK-RBAKDN, DLK1, NAT2, TRIM55, ADAM21, TAOK1, CTRC, GEM, MCM9, ABHD18, EVC, RIDA, TNFRSF10B, ABCD4, RPS6KL1, MGA, SYNJ2BP, ENPP2, STARD13, C8orf58, APBB2, CFDP1, ZNF331, FNIP2, CHRNA6, PARP15, LY96, TGS1, ARHGEF4, TBC1D5, BPNT2, NR3C2, TTLL5, BMP2K, UBN2, CELA1, CMIP, CAPZA1, ZZEF1, CDH3, SLC35D2, ERI2, MPHOSPH6, ABCD3, QKI, AKAP6, GCAT, FAM181A, ANXA6, LSAMP, CLIP1, CCDC177, RP1, NKX6-1, ACBD7, IGSF10, GATB, MAP4K5, SERPINA6, KATNBL1, PPP2R2A, MAPK10, VSX2, PC, KIAA1217, RANBP17, RPS20, LRGUK, CLDN3, SMYD4, CBFA2T2, PDE7B, TKTL2, CCSER1, SORCS2, ARID4A, C2orf15, PCCB, NFS1, FMN2, ABRAXAS1, KMT2C, SNX6, DORIP1, NPIPA5, RALGAPA1, ASPH, ACACB, GMFB, FIP1L1, ARSG, NDUFC1, ZC2HC1C, SNX16, MMP16, NOAZFP, SLC22A8, DOK5, FAM151B, SLC24A4, ZNF586, EIF4G3, AGR2, PPP2R3C, HERC3, STIM1, COG5, CAMLG, FABP12, OTUD4, CCAR2, TMEM63C, ANTXR1, TMEM50B, CCNK, CCDC39, ARFGEF2, SIK3, PDSS2, PELI2, MARVELD2, SNAI2, ANKS3, TEX15, HSCB, POFUT3, CHAC1, USH2A, RTTN, MYT1L, ISCA2, UGT3A2, LAMA1, PXDNL, PITX2, KCNB2, ZFP64, CEP164, COX6C, TSBP1, IFTAP, PTGR2, RELL1, IL2, CPQ, BHLHE22, ZC3H7B, SOCS4, SMARCA5, NUDT18, ADAMTS14, PRSS55, BDH2, CYRIB, POU4F2, CEP112, TRIM2, DDHD1, NELFA, POLR3D, ATG7, PPM1K, RUFY1, PATJ, GSG1L, MTPAP, HYPK, GRIA4, ADD2, LRRN2, ADAM18, SPP1, SERPINA10, DEGS2, NKX2-1, MCMBP, SPEN, PLCE1, RPAIN, SMIM19, CDADC1, LTBP1, AMBRA1, KCND2, CNTNAP2, ASH1L, RRS1, ADAM7, GON7, ABHD11, C4orf33, FGF17, SUPT6H, PDZD2, SLC25A20, MTHFD1L, PABPC1, L2HGDH, CA2, MTSS1, RNF170, SYNE2, ESRP1, GPRIN3, C8orf34, PGCKA1, SENP7, PKN3, ZFYVE1, CHMP7, ADAM12, COMMD5, KIAA1958, PRPSAP2, TOX, EDEM2, RHOT1, SYS1, CLGN, WDR25, RTN1, TASP1, TGFB3, ALK, DERL2, EIF3L, C8orf44-SGK3, BBS12, CHUK, PPP1R42, ASIC5, FABP5, LNP1, SLC10A1, FCF1, DCAF5, DCLK2, SHANK1, SLC25A31, BDKRB2, KLF17, DEPDC4, ATP6V0D2, MYLK3, NT5E, GMFG, ATP6V1B2, ZCWPW1, ATP10B, PHTF1, TIFA, ODF1, SLC7A13, DNAAF9, USP34, KIF2C, CXXC4, STK32B, ITCH, ZCCHC7, SPATA7, CCDC12, MOAP1, LYN, GRIA2, TMEM11, UBE2Q2, GINS1, SHISA9, UBE2Z, METTL3, AXDND1, GOLGA7, RICTOR, FRMD5, ZNF703, SH2D3C, ANKRD12, APTX, PLCB1, DBT, PCCA, ADGRL3, CHAF1A, TMCO1, ZNF709, CNTLN, ZGPAT, ANKRD13C, CFL2, ATP2C2, TCL1B, CBFA2T3, STMN4, LIN52, DICER1, IRAK3, SLC25A21, TP53INP1, DUSP26, RTL1, SLF1, EIF4E, COX16, CLDN11, PAPOLA, DMC1, POLR2K, SGMS2, SLC25A29, CNIH3, TMEM65, SCOC, ADAM32, ZBTB1, REEP1, PPM1A, ZBTB10, TTC29, UGT8, PDK3, TACC1, EIF4EBP1, ZNF223, GTF2A1, SIN3B, SRSF5, TP53TG5, ZNF333, HPSE2, STK35, NPBWR1, EHMT1, OSGIN2, C1orf21, ZFAND1, TRIM74, POMK, DKK4, GARIN3, TBCK, RAD51B, ADAD1, PYURF, FARP2, PTK2B, CORO7, TTC6, TRAM2, ANXA4, GALC, TENM2, CLIP2, CATSPER2, ARL6IP6, C4orf17, ADRA1A, CDK5RAP1, MNAT1, SULF1, VXN, VWF, TDRP, GPC6, BSDC1, SH3D19, GPATCH8, ZFP36L1, FABP9, LHFPL1, U2SURP, CALM1, MXRA7, TMEM144, IDO2, PPL, TBC1D30, PPM1H, MRPS28, THSD7B, L3HYPDH, PARD3, CA3, PGF, ZFAND3, FGF14, CCDC18, ERBIN, PPP1R16B, TMEM270, HEATR1, SENP1, TERF1, RERE, KAZN, KLHL28, SLC39A14, CSPP1, SPTSSA, CACNA1D, CDKL1, PIGL, PRMT9, BAZ1B, STX1A, TMEM68, STX8, DIABLO, MAGI2, KCNK13, SNX25, ERH, AUTS2, DTX2, PTPDC1, MTFR1, XKR6, ADGRB3, OSBPL10, RBM14-RBM4, MORN5, SORCS1, KAT2B, CNBD1, ELOC, PAX9, MATN2, BLTP3B, BEGAIN, CHURC1, ZNF564, DMAC2L, UHMK1, TCIM, NAA30, SPECC1, ZNF462, MED31, IL21, FGFR1, HERC1, NEUROG2, ZNF783, MAP3K15, SNX30, TCF24, NRDE2, SLC6A2, BANK1, PAG1, PPEF2, SLC7A14, USP14, PCM1, CYP7B1, PHLPP1, GATAD2A, INTS10, CATSPERT, VTA1, DPYSL2, LAPTM4B, BRF2, PDE10A, GOT1L1, RHCE, XRN1, PROX2, OTUD6B, CSGALNACT1, CHMP3, SRGAP2, SERPINA9, ARLN, NDUFA12, YLPM1, LGR4, PDHA2, BCL11B, SFRP2, GYPB, CRMP1, HPGDS, PDLIM3, RB1CC1, SFSWAP, GASK1B, SNTG1, EGLN3, AIMP1, LGI3, ATP5MGL, DCAF4L2, PDE4D, ARL8B, SDK2, TSPAN16, GRK7, LBP, TCL1A, EDIL3, TIAM1, ATF1, SLC10A5, SCARA3, LRRTM4, NTN1, UBE4B, PRTG, NSUN5, LRRC9, PPFIBP1, SGK3, ABAT, ZMYM5, OCA2, PEX7, SPIDR, GAR1, RNF175, HPD, ACYP2, KIF3B, METTL16, METTL27, ACTN1, KDM4C, TSPAN5, GRHL1, GFRA2, PRICKLE4, DNAJC3, TOR1AIP2, DNAAF5, SLC39A8, ADCY4, LSM6, VPS35L, KCNT2, YIPF5, EXOC4, RAB3D, SRP54, NCOA2, ZC3H14, PGC, RIBC2, ZNF613, WNT3, OSTC, SSH2, CNIH1, GOLGA5, TMEM67, ACOT6, ENAH, BRIP1, ADCK2, MRPL1, EBF2, PSEN1, CDCA2, ZNF717, DAB1, MTOR, PNKD, ARHGAP29, LOXL2, WWOX, DNAJC30, PHF20, PIGH, MED6, DNMT3A, PON2, POLB, CRTC1, COX7A2L, CAMTA1, STYX, CFAP251, OCLN, MTUS1, DNAH6, GPR68, CHRNA2, RGS21, SGIP1, PLPBP, ZNF66, ZBTB44, TTC39B, EPHX2, CC2D2A, RAVER2, STAG1, PDLIM2, ATG2B, ZGRF1, DNAH12, FAM13A, FBXO36, ADAP2, NPIPA7, AP1AR, HHIPL1, ENPEP, EVL, PLA2G12A, EPS15L1, SMOC1, GNAL, LRP1B, MYH11, MTMR3, SERPINA5, PIWIL2, MSC, RAB15, CENPI, SLC28A3, MIA2, CAMK1D, MND1, ADH5, NRG1, DGLUCY, CCNA2, KIF13B, PSKH2, NCALD, TPD52L1, PSMC1, SGPP1, KATNIP, ARMH4, PKD1L1, CAMK2D, TADA2A, ETFDH, OSBPL6, ANO2, RGS6, ZMAT4, RYR1, NDUFB9, HSD17B11, GPT2, PNN, SNX31, DYM, SAMD4A, EIF2S1, SLC35F4, CA10, MYO1D, UQCC1, FAM241A, NPY1R, PREX2, NOVA2, CLNS1A, NEMF, GREB1, KANSL1, IL7, ODF2, MAP4, NPY5R, SNX1, RPS4X, EPCAM, HOOK2, PABPC4L, ADH7, PPID, DLG2, TMEM132B, SPAG1, CPSF2, UPF1, CXorf58, NGLY1, PTPRO, GSC, CHRNB3, DOK2, ZNF93, PCDH15, ELMOD2, LYSET, ENPP1, SLC9C1, BUD23, ASIP, CFAP418, FRMD4B, HGSNAT, MBD2, SHTN1, FNBP1, LUC7L, ABL2, MRPL48, PTPRM, LRRC23, PDS5A, TRIM35, AGBL4, SLC26A7, JAM3, MEI4, FBXO43, LRFN5, RDH12, NPC1L1, MARCHF1, MRPL15, ABCC6, PPHLN1, DOCK8, C1orf185, NCKAP1, GNA14, ST8SIA2, PDLIM5, PHEX, TRIM50, OPRK1, TRAPPC6B, KDM4A, CLMN, JDP2, ZBTB25, PARG, FABP2, SNX29, LTBP2, CYP4X1, FBXO42, IFNGR2, DOCK5, PTPN13, DRC10, POLE2, DSTYK, ZNF609, FBXO16, LRRCC1, RAB6A, RNGTT, SLC5A10, PLRG1, DDX59, LRAT, LIN7A, UTP4, TPMT, ITSN1, FBXW4, ABCC1, ABCG2, BLTP1, ATP6V1H, AK7, UTP6, EFCAB11, ABHD12B, REEP4, INPP5B, MAK16, PLEKHD1, ADGRE3, TMTC2, SERPINA4, TOGARAM1, TNFRSF10D, SEC23A, DGKG, ZNF584, FGG, EML1, SERPINA3, NPC1, ADAM20, DPF3, SBF2, SCLT1, TMEM229B, TTI2, SMIM7, VTI1B, PTPRU, TAF1D, RAPGEF5, TTC3, MYO1E, TRAM1, DIO2, GUCA1A, CELA2A, GPAT4, FBXW7, RTRAF, RBMS3, RPRD1A, SCNN1B, RAB1A, NIN, ATOSA, GNG2, INTS8, MAPK1, FRMD6, RCOR1, PLAG1, PRPF39, MIS18BP1, DACH1, VRK1, HPSE, ZNF839, ATP2B2, INTS9, TMEM38B, NOCT, DLGAP5, ATF7, FBXL20, LRP10, MNMIP1, ACAP2, DIO3, FOXN3, RPL10L, LDHAL6A, CTTNBP2NL, PLPP5, TSC2, POM121, HR, BICRA, EML5, LIMK2, SPATA17, CPNE8, CHRNA7, NCOA6, THSD7A, DKK2, DRAXIN, KCNMB2, NDNF, PSKH1, EPN2, FSCB, DOCK3, ERG28, GARIN2, BRMS1L, FBXO27, SDCCAG8, CHN2, KLF12, DDAH1, GLRX5, FGL1, DLST, COX8C, ARSJ, TEX14, MEPE, MPV17L, ALDH6A1, TOR1AIP1, SLC35F3, NEB, ASL, HIPK1, BAZ2B, ALKAL1, TUT4, MGAT5, PTGER2, ADAMTS9, MLLT10, SDR16C5, HIF1AN, DIAPH2, TTC28, BUD13, GCH1, PRKCB, SUPT3H, ZNF777, TMEM134, QDPR, SMIM18, PCMTD1, N4BP1, GPR15LG, HECTD2, UBR4, PKIA, C1orf141, GEMIN2, RPL30, SPTB, NUP210L, SNRNP40, USP53, FAM161B, TIMP2, RBPMS, PER3, GRIK4, FBXO33, HECW1, MYBL1, UBAC2, NEFM, ARRDC1, BBX, SLC39A9, XYLT1, RIPOR3, CDS1, SPESP1, UBAC1, ASTN2, ZNF627, LACTB2, IFT56, DHX57, TGIF2, ANAPC5, RBM4, BCO1, IPO8, DENND1A, PSMC6, SLC4A8, ADGRL2, ZNF138, NUP107, RRM2B, DPY19L4, VAV3, CNGB3, KIF6, ZDHHC14, ACOT4, SH2D4A, FOXA1, PCNX1, UNC5C, SIN3A, UBE2W, GALNT17, RUNX1T1, PPDPFL, RPN1, TECPR2, VIPAS39, GRB7, MAD2L1, LRRC20, NPC2, UGT2A3, FSTL5, POLR1B, ENTPD4, TTC38, BMP1, PRKCH, KDSR, ST6GALNAC3, GPR65, SEC24B, BAG4, UNC79, ABHD12, MAML3, DRC3, CUL2, ADD3, DTL, GPATCH2L, PRIMA1, LEPROTL1, TMEM64, SBSPON, WDFY3, ALG11, ZDHHC22, EFHD1, YWHAZ, PHC3, LEF1, RDX, ASXL1, RBFOX1, SLC9B2, SYNDIG1L, ARHGEF38, ASAH1, AHSA1, BRCA2, RXRA, TMA16, RHOJ, POMZP3, RHOBTB2, IL23R, PCDH10, ARHGAP24, TVP23A, KTN1, EMC8, PHACTR1, ANAPC10, AQR, EGF, BATF, CLASP1, ARHGAP10, JADE1, CDH26, KCTD7, FERMT2, SNW1, PEX5L, EPS8, MPHOSPH9, RNF103-CHMP3, PI15, NHSL3, YY1, SETD1A, URGCP-MRPS24, MYPOP, NUDT9, PBX3, UBXN2B, FOS, SAR1B, PIN4, FYB1, CDH1, ACOT2, NFKBIA, CSRNP3, FBXL7, ZNF410, RPL36AL, LRRC69, JAZF1, NFE2, ZNF121, UNC5D, DECR1, GRM5, DNM3, TDP1, CEP128, BFAR, SAMD15, KCNK10, GPR137C, SLC23A2, PTPRR, MAGI1, PPIC, MEDAG, RPS6KA5, MTCP1, PPP4R4, RBPJ, SNX24, PLEK2, PEBP4, MTRES1, CCDC88C, CSNK1E, GNS, TCEA1, CCDC175, STAG2, FTO, PRSS12, DACH2, NYX, GRHL2, TBPL2, NF1, CCDC85C, HSD17B13, DYNC1H1, LETM2, DUSP4, PACS1, GMEB2, TMEM41B, GSKIP, GDI2, KCNH7, MEAF6, BRCC3, TBCD, RNF150, FHIP1A, SLC4A7, CHD7, ANKS1B, SDC2, RPL34, MOB1B, RASSF6, SOS2, KCNIP4, UBR7, CFAP97, SDHAF2, IFT43, COPS5, PRKDC, TRAF3, MAPRE2, DNA2, GSN, PPA2, CYP46A1, ATP9B, ERLIN2, MSH6, MPP7, GSR, SETD3, CACNG4, KIAA0586, DOCK11, TMEM135, SEPTIN6, PSMG2, TMCC1, RBM46, DMTN, PDE5A, HMBOX1, PLK4, GEMIN8, COQ2, ACMSD, ALDH5A1, WDHD1, CPNE3, PPP2CB, ZSWIM6, PSMD12, SERPINA12, ARHGAP40, PTPN9, STON2, MEGF11, ATP6V1D, DAB2IP, ARFGEF1, TRMT5, WDR59, ANKRD9, RIN3, TRPC3, PURG, CHL1, ACOT1, BIN3, EXTL3, SPRY1, G3BP2, TMEM248, GYPE, FANCM, GINS4, PDILT, USP54, LDLRAD3, DAAM1, EXOSC9, DNAJC22, PNMA1, ELF2, SLC35D4, TGIF2-RAB5IF, TRIM61, PDSS1, ADAM28, FLRT2, MCM4, EXOC5, RINL, NID2, OSBPL1A, UBR3, ADHFE1, PAK2, LIN28B, DDX3Y, MAML2, ZNF827, CPA6, ACTG2, CISD2, ACTR6, SEMA3E, WDR20, ACTR10, GYPA, ADH4, THAP1, INVS, MYOCD, SPACA7, GPR135, SLC18A1, ZNF595, CBX1, ASAP1, JAG2, JPH1, EXO1, TRIP11, DLEU7, RDH11, NKAIN3, PDE7A, RARB, CATSPERB, MTO1, PHF6, TLL1, TBC1D9, TBXAS1, HSP90AA1, SP140, MYH14, RAB4B, PECR, RPL7, ARHGAP18, METAP1, MPRIP, ATF7IP, AP3M2, SUSD1, GPBP1, RBFOX2, FZD9, CALN1, MYH9, VPS37B, DNAL1, SOCS5, CSNK2A1, MICAL2, NAALADL2, ARG2, CSMD1, C4orf46, LZTS1, PRDM5, SKP1, BNIP3L, TTPA, SPMIP2, BMERB1, SLC41A2, MAP2K5, RRH, CDC45, CAMK2A, ALPK2, RAPGEF2, CENPE, PLEKHF2, LMOD1, SFTPC, NFYB, PLAT, USP7, ERI3, AMN1, SEMA4A, PTK2, ANXA5, FMO1, ZBTB43

Column: 41598_2024_70455_MOESM7_ESM.xlsx-chr8_64950741-114379093_ecDNA-gene_id
Genes (182): CA1, RPL30, PIP4P2, RGS22, MATN2, MTFR1, CFAP418, UBR5, PRDM14, MRPS28, TPD52, LACTB2, KCNB2, ATP6V1C1, PLEKHF2, PKIA, TMEM70, DPY19L4, ELOC, STK3, CNGB3, PTDSS1, DCAF4L2, ZFHX4, BHLHE22, EIF3E, IMPA1, TRHR, ODF1, CTHRC1, ZBTB10, POP1, KCNS2, RRM2B, OSR2, TRAM1, SGK3, ANGPT1, GDF6, ERICH5, SLCO5A1, COX6C, PDE7A, RNF19A, NIPAL2, PAG1, CIBAR1, RIDA, HEY1, RDH10, ARMC1, PKHD1L1, ADHFE1, MTDH, WWP1, ZC2HC1A, CA13, RRS1, TRIM55, FSBP, MTERF3, E2F5, RPL7, LRP12, FABP4, DNAJC5B, PMP2, RSPO2, TERF1, OTUD6B, ABRA, CDH17, TP53INP1, EBAG9, JPH1, ENY2, LRRC69, IL7, STMN2, VCPIP1, BAALC, CYP7B1, SULF1, ARFGEF1, ZFAND1, CSPP1, TMEM67, ZNF706, PPP1R42, COPS5, PREX2, TSPYL5, TMEM74, MSC, SLC25A32, DECR1, RBM12B, CNBD1, NBN, NCALD, ZFPM2, SLC7A13, CA2, NUDCD1, FBXO43, TRIQK, SBSPON, SYBU, POLR2K, XKR9, RIPK2, SNX31, NECAB1, FABP12, EYA1, ZNF704, GDAP1, GRHL2, SLC26A7, CRISPLD1, CSMD3, TCF24, STAU2, CPA6, PDP1, LY96, RIMS2, VPS13B, LAPTM4B, RBIS, NCOA2, DCAF13, YWHAZ, RALYL, FZD6, CALB1, KLF10, MCMDC2, PSKH2, RUNX1T1, CPQ, ATP6V0D2, AZIN1, SNX16, CCNE2, EMC2, MYBL1, SDC2, CA3, PABPC1, CHMP4C, DPYS, RMDN1, VIRMA, ESRP1, ANKRD46, LRRCC1, OXR1, TRPA1, PI15, TMEM64, OSGIN2, PEX2, CRH, C8orf34, CPNE3, MMP16, GEM, UQCRB, INTS8, C8orf88, SLC10A5, HNF4G, SPAG1, RAD54B, KCNV1, FABP5, VXN, UBE2W, DCSTAMP, FABP9, NDUFAF6

Column: 41598_2024_70455_MOESM7_ESM.xlsx-chr8_64950741-114379093_ecDNA-gene_name
Genes (183): IMPA1, RRM2B, MCMDC2, NECAB1, RIPK2, CPQ, VIRMA, TRHR, ODF1, CALB1, ERICH5, BHLHE22, DPY19L4, MATN2, CA2, GEM, DNAJC5B, SLC26A7, RDH10, TPD52, OSGIN2, GDAP1, EIF3E, RRS1, TMEM70, PDE7A, KCNS2, OXR1, FABP4, POP1, ATP6V1C1, CSPP1, SPAG1, ENY2, COPS5, RBIS, TP53INP1, GDF6, PREX2, JPH1, CA3, GRHL2, MRPS28, CDH17, CNBD1, NUDCD1, TRPA1, TRIM55, PSKH2, NBN, C8orf34, FABP9, ZFPM2, IL7, PPP1R42, POLR2K, LY96, LAPTM4B, HEY1, CSMD3, ANGPT1, SLC25A32, LRRCC1, MMP16, NIPAL2, LRRC69, CA13, PIP4P2, TMEM67, RPL7, RAD54B, C8orf44-SGK3, XKR9, ANKRD46, CPA6, SNX16, PKIA, CNGB3, FBXO43, VPS13B, VCPIP1, RNF19A, DCAF4L2, ZFHX4, ZC2HC1A, ABRA, ZBTB10, RSPO2, STK3, CCNE2, E2F5, SLC10A5, EYA1, EBAG9, PLEKHF2, ZNF704, PAG1, CHMP4C, YWHAZ, FSBP, TMEM64, PEX2, SBSPON, NCALD, RGS22, FABP5, PDP1, LRP12, ZFAND1, SLC7A13, TERF1, LACTB2, MYBL1, PI15, PABPC1, ELOC, BAALC, NCOA2, PMP2, CRISPLD1, RMDN1, CA1, RIDA, ATP6V0D2, ESRP1, CPNE3, UBE2W, KLF10, TRAM1, MTFR1, TCF24, CYP7B1, SGK3, RPL30, TSPYL5, STAU2, STMN2, UBR5, RIMS2, RBM12B, TRIQK, KCNB2, UQCRB, FABP12, CRH, NDUFAF6, SYBU, VXN, ARFGEF1, AZIN1, MTDH, OSR2, DCAF13, DCSTAMP, RALYL, KCNV1, WWP1, SLCO5A1, ARMC1, CIBAR1, DPYS, COX6C, MTERF3, HNF4G, EMC2, FZD6, RUNX1T1, PTDSS1, SNX31, ADHFE1, CTHRC1, SDC2, PRDM14, INTS8, DECR1, OTUD6B, ZNF706, TMEM74, C8orf88, CFAP418, SULF1, PKHD1L1, MSC
